Gene lists read by software from the paper's tables and supplementary files (Rummagene). Names were converted to human gene symbols, whatever the organism studied; row order is not kept.

Genes (18): TLR2, CD14, CXCL8, IL33, ICAM1, IL4, IL33R, ORMDL3, IL5, SCGB1A1, ADAM33, PCDH1, IL13, IL10, IL4R, TLR4, PLAUR, TLR9
Column: pone.0119349.s001.doc-0-Gene; pone.0119349.s004.doc-0-Gene
Caption: manufacturer’s protocol. Participants were genotyped for 30 single nucleotide polymorphisms (SNPs) in 16 genes (**S1 Table**)  Candidate genes and selected SNPs.Abbreviations: Chr.: chromosome; HWE: Hardy-Weinberg equilibrium;MAF: Minor Allele Frequency; p: p-value; SNP: Single Nucleotide Polymorphism. * based on the ADEM (Asthma DEtection and Monitoring) study.(DOC)  Click here for additional data file

Genes (16): CXCL8, ADAM33, IL4R, IL5, IL33, TLR4, PLAUR, IL33R, IL4, TLR2, IL13, IL10, TLR9, ORMDL3, PCDH1, CD14
Column: pone.0119349.s002.docx-0-Gene
Caption: Primer sequences used for genotyping by Sequenom.PCR-1: complementary in direction to the extension primer; PCR-2: in the same direction as the extension primer. The PCR primers contain a 10mer tag that helps to get a balanced amplification in the multiplex PCR and also gets them out of the mass window. The lower case letters in the extension primers are non-template bases that do not affect the annealing temperature but change the mass to allow more efficient multiplexing.(DOCX)  Click here for additional data file

Paper: PMC4358930
